Gene lists read by software from the paper's tables and supplementary files (Rummagene). Names were converted to human gene symbols, whatever the organism studied; row order is not kept.

Genes (9): C2, C3, STX1A, MTX1, PSMD1, STX2, STX3, MTX3, MTX2
Column: life-14-01576.nxml-Table_A1-Sample_Name

Paper: PMC11678322
